Paper: PMC3963408
Gene lists read by software from the paper's tables and supplementary files (Rummagene). Names were converted to human gene symbols, whatever the organism studied; row order is not kept.

Column: NIHMS549899-supplement-2.xlsx-Supplementary_Table_3-Unnamed_5
Caption: **Supplementary Tables 3**
Genes (268): LATS2, YTHDF2, CES1, NRSN1, TRIM67, BNC1, PALMD, OR2A5, COL8A1, OR13C2, ACO2, TBC1D31, CNOT1, ABCA9, MICAL3, MGAT4C, MICAL2, TACC2, NLN, MBL2, ENTPD1, P4HA1, WAS, EPS8, GRK3, PREX1, NRXN3, CRISPLD1, ZNF665, STAT1, RHOT2, ESRRB, ZIC4, NCKAP5, SYNE1, NUAK2, PNLIPRP1, DNM2, EPHA8, SLC9A3, PLCE1, DIP2B, S100A2, NOL4, LHCGR, CREB1, SETD2, YARS2, PCDHGC4, IQGAP2, ZNF43, TRPM6, ATP2B3, ZNF532, RAP1GAP2, DCC, NR4A3, SPART, OR9Q1, LAMB2, MAGEB18, GRHL3, OR1L3, AURKB, PCDHA6, CDH10, TACC1, PTPRM, AASDH, KCNA7, PCDHAC1, GABRP, SMARCAL1, SLFN5, TNP1, ZNRF3, XIRP2, LAMA2, TDRD9, CDH11, LCT, NPHS1, USP24, BMPER, MLIP, ZSWIM4, ACSF2, LIMCH1, KIF23, RREB1, PRR16, HPX, CHEK2, USH2A, GARIN4, MYOF, MEGF6, DMXL2, HSD17B13, SEC24D, COL22A1, SPEG, RABGEF1, FYN, HPGD, MRPL39, MTRR, QRICH2, SLC17A8, FAM47E, SLC24A3, SHANK1, MDGA2, OSBPL1A, MPP2, DCHS2, CCDC91, DNAH9, RUSC2, NID1, NUP62, GRM1, MROH9, RIMS1, DKK2, RALGAPB, DDX3X, UROC1, PTPN1, KCNH5, PASK, SOCS3, CDKN2A, ATP7A, PHACTR2, JADE1, SYTL3, DDX31, CDH16, RIMBP2, DSN1, FAT4, AKR1B1, TTC4, KHDC3L, FABP6, CSF1, C6, SPEN, TET2, ALK, SHPRH, SOX13, DMKN, CACNA1H, IRS4, H2BC21, TET3, MBNL1, TMEM72, TVP23A, CBX5, PRKD2, HP1BP3, SACK1B, ATP6V1E1, NT5C1B, MICU3, TRUB2, CPEB4, ZNF540, LRIG3, OR8J1, PTPRD, KIR2DL1, ALX4, FOXA3, COL5A2, CCDC180, SLC26A5, MYBPH, ODF2L, VAV1, NR5A2, ACSF3, HEY2, EPHB3, MEP1A, ADAMTS12, SLC9A2, DOCK9, IGSF5, THUMPD3, UBP1, CYP3A4, EVI2B, NEU3, MUC5B, DNAH5, PTPRH, NLRP12, KRTAP27-1, SALL3, ADAM2, ITPR2, FRRS1L, FLG2, CSMD3, TXLNB, ROBO1, KALRN, BRPF3, FMNL2, APC, CACNA1C, TTC28, OR4S1, LAD1, LAMB1, CCDC85A, LMBRD2, HSPA12A, WWC1, OR5B3, TTC3, CEP350, RBM44, CDH18, SLC9A6, ABCB7, CDC50A, LRRC41, GAREM1, LPA, OLFM2, CFAP100, GRAMD2B, SRF, RDH10, GNA13, RHOA, SRGAP3, BIRC6, UBE3D, SMARCB1, EPHB4, TYRP1, ADAM32, BCL11A, ATM, PAPPA2, MAN2C1, RYR3, PSD3, TRO, H2AC17, ATP8B4, ADNP, MACF1, DMBX1, LHX1, OSTM1, GPRC5D, MAD1L1, NKD1, NRBP1, COL3A1, CD28

Column: NIHMS549899-supplement-2.xlsx-Supplementary_Table_9-Unnamed_12
Caption: **Supplementary Tables 3**
Genes (45): TTC28, MAN2C1, YARS2, ATM, NUP62, SYTL3, NPHS1, ITPR2, EVI2B, USP24, MACO1, MAD1L1, RHOT2, CPEB4, FYN, RAP1GAP2, CCDC85A, LAMB1, MEGF6, LRRC41, THUMPD3, MYOF, BIRC6, CEP350, ROBO1, COL22A1, ADNP, DCC, TET2, WAS, EPHB4, TTC3, DIP2B, ATP7A, SPEN, SMARCAL1, CCDC91, HP1BP3, MACF1, EPS8, NUAK2, RHOA, FMNL2, TRUB2, SLC9A6
